Paper: PMC11840074 (part 3 of 3)
Gene lists read by software from the paper's tables and supplementary files (Rummagene). Names were converted to human gene symbols, whatever the organism studied; row order is not kept.

Column: 41467_2025_56848_MOESM8_ESM.xlsx-Sheet1-Data_S5_eQTLs_associated_with_differentially_expressed_genes
Genes (72): ABI2, ADTRP, APMAP, ARL6IP6, ATG14, ATP2B4, BEGAIN, C18orf32, CARD14, CCDC71L, CD3E, CIITA, COLQ, CRTAM, CXCL6, DNAJB12, DNAJB13, ERI1, EVA1B, FCRL1, FMN1, FMNL3, GARIN4, GGH, GOLGA8A, GPR84, H2BC18, HADH, HEATR6, HLA-DQA2, HLCS, IL18RAP, KCTD2, KRT23, LIPN, LRRC37A3, MAEA, METTL2A, NBPF3, NEIL3, OCLN, PDE4DIP, POLD4, PPM1A, PPP1R9A, PTPDC1, RASA4B, RFTN1, RPL4, S1PR4, SEC63, SFMBT1, SIGLEC7, SLC20A1, SLC67A2, SOAT1, SRP19, TCF12, TDP2, TEX10, TMTC4, TRPS1, UQCC6, USP38, YTHDC2, ZBTB40, ZDHHC5, ZHX3, ZNF10, ZNF317, ZNF337, ZNF641

Column: 41467_2025_56848_MOESM8_ESM.xlsx-Sheet1-Unnamed_1
Genes (75): ABI2, ADTRP, APMAP, ARL6IP6, ATG14, ATP2B4, BEGAIN, C18orf32, CARD14, CCDC71L, CD3E, CIITA, COLQ, CRTAM, CTAGE4, CXCL6, DNAJB12, DNAJB13, ERI1, EVA1B, FCRL1, FMN1, FMNL3, GARIN4, GGH, GOLGA8A, GPR84, H2BC18, HADH, HEATR6, HLA-DQA2, HLCS, IL18RAP, KCTD2, KRT23, LIPN, LOC102723407, LRRC37A3, MAEA, METTL2A, NBPF3, NCOA4, NEIL3, OCLN, PDE4DIP, POLD4, PPM1A, PPP1R9A, PTPDC1, RASA4B, RFTN1, RPL4, S1PR4, SEC63, SFMBT1, SIGLEC7, SLC20A1, SLC67A2, SOAT1, SRP19, TCF12, TDP2, TEX10, TMTC4, TRPS1, UQCC6, USP38, YTHDC2, ZBTB40, ZDHHC5, ZHX3, ZNF10, ZNF317, ZNF337, ZNF641

Column: 41467_2025_56848_MOESM9_ESM.xlsx-Sheet1-Data_S6_sQTLs_associated_with_differential_alternative_splicing_exons
Genes (316): ABHD2, ABHD4, ABLIM1, ACAD8, ACER3, ACOT8, ACSL4, ACTR3, ADAM9, ADD1, ADIPOR2, AGO4, AKAP13, ANKRD13C, ANKRD36B, APP, ARAP1, ARHGAP25, ARHGAP26, ARMH3, ATG13, ATG7, ATP13A3, ATP6V1H, ATXN2L, AZIN1, B4GALT4, BACH2, BEST1, BMF, BPTF, BRD10, BTG3, BTRC, CBLB, CCAR2, CCDC66, CCDC88C, CCNK, CCSAP, CD3E, CD46, CD55, CD58, CDC27, CDK11A, CDS2, CELF1, CELF2, CERS4, CHD6, CLEC12A, CLEC16A, CLEC7A, CPEB2, CRACR2A, CRBN, CRCP, CSGALNACT1, CUL3, CYRIB, DAPK2, DCUN1D4, DDX21, DDX3X, DDX60L, DECR1, DENND3, DIS3L2, DNAL1, DOCK8, DPP4, DROSHA, ECHDC1, EDEM2, ELP2, EML4, ENTPD7, ERAP2, ERBIN, ERO1B, ERVK3-1, ETF1, FAM120B, FBXO21, FBXO3, FBXO7, FCHSD2, FGGY, FNDC3A, FNTA, FXR1, GALNT10, GAPVD1, GBP3, GET1, GIPC1, GMPR2, GNE, GPBP1, GSK3B, GUF1, GZF1, HERC1, HERC4, HMGN1, HPS5, HSP90B1, IGF2R, IKZF2, IL18RAP, IL6R, IL7R, IMPA1, IPCEF1, IRAG2, ISG20, ITGA6, JARID2, JMJD1C, KANSL3, KCNJ15, KCTD20, KDM4C, KDM7A, KIAA1328, KIF13B, KIF1B, LARP4, LDAF1, LPIN2, LPP, LRPPRC, LRRK2, LYPLA1, LYRM1, MAEA, MANBA, MARCHF7, MBTPS1, MCM9, MED30, MFAP3L, MFN1, MPPE1, MTCH1, MTDH, MTMR10, MTMR3, MTR, NAMPT, NARS1, NARS2, NBAS, NBN, NCOA1, NCOA2, NCOR2, NDEL1, NDUFA10, NEDD1, NEK7, NFATC2, NFKB1, NFYC, NIN, NKTR, NLRC5, NPEPPS, NR2C1, NSD1, NUB1, P4HA1, PACSIN2, PAFAH2, PARP8, PCM1, PCNX1, PDE7A, PDHB, PEX14, PHF14, PHF20L1, PHF3, PHIP, PHYKPL, PIBF1, PICALM, PIKFYVE, PKN2, PLB1, PLXNC1, PNPLA8, POC1B, POFUT2, POU2F1, PPA2, PPFIBP2, PPHLN1, PPIL3, PPM1A, PPP3CA, PRDM2, PSIP1, PSMA6, PSMB7, PTPN2, PTPN22, PTPN4, PXK, QTRT2, RAB3IP, RAB8B, RABGGTB, RASA1, RAVER1, RBIS, RBL2, RBM33, RCHY1, RESF1, RIC1, RIPOR2, RNF19A, RNF216, RPAIN, RPL17, RPL9, RRP12, RSU1, RTCB, RTN4, RWDD1, SAMD9L, SAMSN1, SBF2, SCAF11, SCAPER, SEC24B, SENP2, SENP7, SERGEF, SETD4, SFXN1, SIRPB1, SLA, SLC25A37, SLC37A3, SMCHD1, SNIP1, SNX13, SNX19, SORL1, SOS1, SPPL3, SQSTM1, SREBF2, SRPK2, SRSF4, ST3GAL6, ST8SIA4, STAG1, STAMBPL1, STAT1, STK4, STRN3, SUCO, SUPT16H, SVIL, TAX1BP1, TBC1D15, TBC1D23, TBC1D5, TENT2, TMEM39A, TMEM91, TNRC6B, TOPBP1, TOR1AIP1, TSC22D2, TTC13, TTC19, TXNDC11, UBE2D3, UBE3C, UBQLN1, UBR2, USP32, USP38, USP53, USP7, USP8, VCF1, VEZT, VPS16, WRNIP1, WSB1, WWP1, XPNPEP1, YAF2, YEATS2, ZC3H11A, ZC3H7A, ZCCHC8, ZFAND6, ZFYVE27, ZNF254, ZNF266, ZNF346, ZNF438, ZNF516, ZNF600, ZNF644, ZNF708, ZYG11B, ZZEF1

Column: 41467_2025_56848_MOESM9_ESM.xlsx-Sheet1-Unnamed_1
Genes (319): ABHD2, ABHD4, ABLIM1, ACAD8, ACER3, ACOT8, ACSL4, ACTR3, ADAM9, ADD1, ADIPOR2, AGO4, AKAP13, ANKRD13C, ANKRD36B, APP, ARAP1, ARHGAP25, ARHGAP26, ARMH3, ATG13, ATG7, ATP13A3, ATP6V1H, ATXN2L, AZIN1, B4GALT4, BACH2, BEST1, BMF, BPTF, BRD10, BTG3, BTRC, CBLB, CCAR2, CCDC66, CCDC88C, CCNK, CCSAP, CD3E, CD46, CD55, CD58, CDC27, CDK11A, CDS2, CELF1, CELF2, CERS4, CHD6, CLEC12A, CLEC16A, CLEC7A, CPEB2, CRACR2A, CRBN, CRCP, CSGALNACT1, CUL3, CYRIB, DAPK2, DCUN1D4, DDX21, DDX3X, DDX60L, DECR1, DENND3, DIS3L2, DNAL1, DOCK8, DPP4, DROSHA, ECHDC1, EDEM2, ELP2, EML4, ENTPD7, ERAP2, ERBIN, ERO1B, ERVK3-1, ETF1, FAM120B, FBXO21, FBXO3, FBXO7, FCHSD2, FGGY, FNDC3A, FNTA, FXR1, GALNT10, GAPVD1, GBP3, GET1, GIPC1, GMPR2, GNE, GPBP1, GSK3B, GUF1, GZF1, HERC1, HERC4, HMGN1, HPS5, HSP90B1, IGF2R, IKZF2, IL18RAP, IL6R, IL7R, IMPA1, IPCEF1, IRAG2, ISG20, ITGA6, JARID2, JMJD1C, KANSL3, KCNJ15, KCTD20, KDM4C, KDM7A, KIAA1328, KIF13B, KIF1B, LARP4, LDAF1, LPIN2, LPP, LRPPRC, LRRK2, LYPLA1, LYRM1, MAEA, MANBA, MBTPS1, MCM9, MED30, MFAP3L, MFN1, MPPE1, MTCH1, MTDH, MTMR10, MTMR3, MTR, NAMPT, NARS1, NARS2, NBAS, NBN, NCOA1, NCOA2, NCOR2, NDEL1, NDUFA10, NDUFB8, NEDD1, NEK7, NFATC2, NFKB1, NFYC, NIN, NKTR, NLRC5, NPEPPS, NR2C1, NSD1, NUB1, P4HA1, PACSIN2, PAFAH2, PARP8, PCM1, PCNX1, PDE7A, PDHB, PEX14, PHF14, PHF20L1, PHF3, PHIP, PHYKPL, PIBF1, PICALM, PIKFYVE, PKN2, PLB1, PLXNC1, PNPLA8, POC1B, POFUT2, POU2F1, PPA2, PPFIBP2, PPHLN1, PPIL3, PPM1A, PPP3CA, PRDM2, PSIP1, PSMA6, PSMB7, PTPN2, PTPN22, PTPN4, PXK, QTRT2, RAB3IP, RAB8B, RABGGTB, RASA1, RAVER1, RBIS, RBL2, RBM33, RCHY1, RESF1, RIC1, RIPOR2, RNF19A, RNF216, RPAIN, RPL17, RPL9, RRP12, RSU1, RTCB, RTN4, RWDD1, SAMD9L, SAMSN1, SBF2, SCAF11, SCAPER, SEC24B, SENP2, SENP7, SERGEF, SETD4, SFXN1, SIRPB1, SLA, SLC25A37, SLC37A3, SMCHD1, SNIP1, SNX13, SNX19, SOD2, SORL1, SOS1, SPPL3, SQSTM1, SREBF2, SRPK2, SRSF4, ST3GAL6, ST8SIA4, STAG1, STAMBPL1, STAT1, STK4, STRN3, SUCO, SUPT16H, SVIL, SYNRG, TAX1BP1, TBC1D15, TBC1D23, TBC1D5, TENT2, TMEM39A, TMEM91, TNRC6B, TOPBP1, TOR1AIP1, TSC22D2, TTC13, TTC19, TXNDC11, UBE2D3, UBE3C, UBQLN1, UBR2, USP32, USP38, USP53, USP7, USP8, VCF1, VEZT, VPS16, WRNIP1, WSB1, WWP1, XPNPEP1, YAF2, YEATS2, ZC3H11A, ZC3H7A, ZCCHC8, ZFAND6, ZFYVE27, ZNF254, ZNF266, ZNF33B, ZNF346, ZNF438, ZNF516, ZNF600, ZNF644, ZNF708, ZYG11B, ZZEF1

Column: 41467_2025_56848_MOESM10_ESM.xlsx-Sheet1-Unnamed_5
Genes (158): ACER3, ACTR3, ADIPOR2, AGO4, AKAP13, ANKRD13C, ANKRD36B, ARHGAP25, ARHGAP26, ATG13, BEST1, BMF, CARD14, CBLB, CCAR2, CCDC71L, CCNK, CD46, CD58, CDC27, CDK11A, CDS2, CELF1, CERS4, CLEC16A, COLQ, CPEB2, CSGALNACT1, CYRIB, DDX21, DDX60L, DOCK8, EML4, ERAP2, ERBIN, ERI1, ERO1B, FBXO21, FBXO7, FCHSD2, GARIN4, GGH, GMPR2, GOLGA8A, GPBP1, GUF1, HEATR6, HMGN1, HSP90B1, IGF2R, IKZF2, IL6R, IPCEF1, IRAG2, ISG20, KANSL3, KCNJ15, KCTD20, KDM4C, KDM7A, KIF13B, KIF1B, KRT23, LARP4, LPIN2, LPP, LRPPRC, LRRK2, LYPLA1, MANBA, MARCHF7, METTL2A, MTDH, MTMR10, NAMPT, NARS1, NARS2, NBAS, NBPF3, NCOA2, NEIL3, NEK7, NFATC2, NFKB1, NIN, NLRC5, NUB1, PACSIN2, PCM1, PDE7A, PHF14, PHF3, PHYKPL, PIBF1, PKN2, PNPLA8, POC1B, POLD4, POU2F1, PPA2, PRDM2, PSMB7, PTPN22, RAB8B, RAVER1, RBIS, RBL2, RFTN1, RIPOR2, RNF19A, RPAIN, RPL17, RSU1, RTN4, SAMSN1, SCAF11, SENP7, SERGEF, SIRPB1, SLC25A37, SMCHD1, SNX19, SREBF2, ST3GAL6, ST8SIA4, STAMBPL1, STAT1, STK4, STRN3, TAX1BP1, TBC1D5, TCF12, TENT2, TMEM39A, TNRC6B, TOPBP1, TRPS1, TTC13, UBE2D3, UBE3C, UBQLN1, USP7, VEZT, VPS16, WWP1, XPNPEP1, YTHDC2, ZC3H11A, ZC3H7A, ZCCHC8, ZFAND6, ZFYVE27, ZNF266, ZNF438, ZNF641, ZNF708, ZYG11B, ZZEF1

Column: 41467_2025_56848_MOESM10_ESM.xlsx-Sheet1-Unnamed_6
Genes (160): ACER3, ACTR3, ADIPOR2, AGO4, AKAP13, ANKRD13C, ANKRD36B, ARHGAP25, ARHGAP26, ATG13, BEST1, BMF, CARD14, CBLB, CCAR2, CCDC71L, CCNK, CD46, CD58, CDC27, CDK11A, CDS2, CELF1, CERS4, CLEC16A, COLQ, CPEB2, CSGALNACT1, CYRIB, DDX21, DDX60L, DOCK8, EML4, ERAP2, ERBIN, ERI1, ERO1B, FBXO21, FBXO7, FCHSD2, GARIN4, GGH, GMPR2, GOLGA8A, GPBP1, GUF1, HEATR6, HMGN1, HSP90B1, IGF2R, IKZF2, IL6R, IPCEF1, IRAG2, ISG20, KANSL3, KCNJ15, KCTD20, KDM4C, KDM7A, KIF13B, KIF1B, KRT23, LARP4, LPIN2, LPP, LRPPRC, LRRK2, LYPLA1, MANBA, MARCHF7, METTL2A, MTDH, MTMR10, NAMPT, NARS1, NARS2, NBAS, NBPF3, NCOA2, NEIL3, NEK7, NFATC2, NFKB1, NIN, NLRC5, NUB1, PACSIN2, PCM1, PDE7A, PHF14, PHF3, PHYKPL, PIBF1, PKN2, PNPLA8, POC1B, POLD4, POU2F1, PPA2, PRDM2, PSMB7, PTPN22, RAB8B, RAVER1, RBIS, RBL2, RFTN1, RIPOR2, RNF19A, RPAIN, RPL17, RSU1, RTN4, SAMSN1, SCAF11, SENP7, SERGEF, SIRPB1, SLC25A37, SMCHD1, SNX19, SOD2, SREBF2, ST3GAL6, ST8SIA4, STAMBPL1, STAT1, STK4, STRN3, SYNRG, TAX1BP1, TBC1D5, TCF12, TENT2, TMEM39A, TNRC6B, TOPBP1, TRPS1, TTC13, UBE2D3, UBE3C, UBQLN1, USP7, VEZT, VPS16, WWP1, XPNPEP1, YTHDC2, ZC3H11A, ZC3H7A, ZCCHC8, ZFAND6, ZFYVE27, ZNF266, ZNF438, ZNF641, ZNF708, ZYG11B, ZZEF1

Column: 41467_2025_56848_MOESM11_ESM.xlsx-Sheet1-Data_S8_Correlation_of_inflammatory_gene_expression_with_AS-NFKB1_and_canonical_NFKB1
Genes (75): ABCF1, ABHD12, ADAM8, AHR, AKT1, APOL3, B4GALT1, BIRC2, CCL3, CCL3L3, CCL5, CCR4, CCR6, CCR7, CD151, CD40, CD40LG, CD84, CDKN1A, CIITA, CNTNAP2, CORO1A, CRTC3, CSF1R, CXCL6, CXCR3, CXCR5, CYBA, DROSHA, FASN, FLT3LG, GAS6, GCNT1, GPR68, HSPG2, HTT, HYAL1, IFNG, IKBKG, IL18RAP, JAM3, LAT, LDLR, LTA, MAPK8, MFHAS1, MMAB, MTUS1, MVK, NR1D1, NR1D2, NRROS, OSM, P2RX7, PDE6B, PLAU, PRDX5, PRKCA, PRNP, PYCARD, RORA, RPS19, SBDS, SGMS1, SMAD3, SPATA2, SPHK1, STARD7, STAT4, TICAM1, TNF, TNFAIP3, TUBB2A, TUBE1, TUBG2

Column: 41467_2025_56848_MOESM12_ESM.xlsx-Sheet1-Data_S9_Correlation_of_NF-kB_target_genes_with_AS-NFKB1_and_canonical_NFKB1
Genes (60): AHR, AP3M2, ATP6AP2, BACE1, BACH2, BCL2, BEX2, BHLHE40, BIRC2, BMI1, CASP9, CCL3, CCL5, CCR4, CCR7, CD28, CD40, CD40LG, CD44, CD80, CD83, CDC14A, CDC25B, CDKN1A, CIITA, CLU, CXCL6, DTX3, EZH2, F3, FCGRT, FOSB, GPRIN3, HSP90B1, IFNG, IL23A, INPP4B, IRF2BP2, IRF4, LEF1, LTA, MYB, MYC, NFATC2, NFKBIA, NR4A2, P2RY2, PLAU, RFTN1, SLC1A2, SLC7A5, SMAD3, SMAD7, SNAI1, SOAT1, TCF12, TNF, TNFAIP3, TNFRSF10B, TRAF1

Column: 41467_2025_56848_MOESM13_ESM.xlsx-Sheet1-Data_S10_Correlation_of_HIF_target_genes_with_AS-NFKB1_and_canonical_NFKB1
Genes (45): AHR, BACH2, BID, BIRC2, CCL5, CD44, CDKN1A, CORO1A, CTPS1, EIF5A, EIF5A2, ENO2, EREG, ETS1, F3, FHL1, FHL2, FLI1, FYN, GPER1, HAMP, HSPB1, IFNG, KIFC2, MAF, MYC, NCOA4, NPM1, NT5E, PAN2, PELP1, PFKP, PLAC8, PLN, PRKCA, RYR2, SLC27A1, SLC7A5, SMAD7, SNAI1, SPHK1, TGFB3, TNF, TNFAIP3, ZDBF2

Column: 41467_2025_56848_MOESM14_ESM.xlsx-Sheet1-Data_S11_Correlation_of_both_NF-kB_and_HIF_target_genes_with_AS-NFKB1_and_canonical_NFKB1
Genes (14): AHR, BACH2, BIRC2, CCL5, CD44, CDKN1A, F3, IFNG, MYC, SLC7A5, SMAD7, SNAI1, TNF, TNFAIP3
